Source: Rummagene, which extracts columns of genes from supplementary tables. Genes are given as human symbols even where the study used another organism, and not in the table's order.

Genes (21): AKAP5, AMY1A, BDH2, CEBPG, COQ7, EDC3, EP300, FBP2, MSANTD3, MZT1, NSD1, PA2G4, PABPC1, RBL2, RNPS1, SCAF4, SCYL3, TCTN1, TLK2, UBE2O, UBP1
Column: 12711_2021_656_MOESM9_ESM.xlsx-Sheet1-Table_S6_Rank_of_candidate_genes_for_breast_muscle_weight_within_co-expression_network_modules_by_MCC1
Caption: connections (mean connectivity). When the scale-free topology model fit threshold was set equal to 0.**9**  Additional file 9: Table S6. Rank of candidate genes for breast muscle weight within co-expression network modules by MCC

Genes (21): ACACA, ACER3, ACLY, ACSS2, ADIPOQ, AGPAT2, APOA1, ARSI, ARSK, CPT2, ELOVL6, FABP4, FASN, IDH1, LPL, ME1, PLIN1, PPARG, SCD, THRSP, UVRAG
Column: 12711_2021_656_MOESM13_ESM.xlsx-Sheet1-Table_S10_Results_from_LMM_and_Pearson_correlation_analyses_for_IMF_percentage1
Caption: Pearson’s correlations between gene expression and IMF percentage (rank = 58/15092) (see Additional file **13**)  Additional file 13: Table S10. Results from LMM and Pearson correlation analyses for IMF percentage

Genes (43): AKAP5, AMY1A, AP3B2, ATG9A, BDH2, CEBPG, CETN1, CMPK1, COMMD4, COQ7, EDC3, EEF2, EIF4EBP1, EP300, FBP2, FGFR1, FOXD3, GOLM1, GTF2IRD1, HELZ, HNRNPA1, MECP2, MSANTD3, MZT1, NSD1, PA2G4, PABPC1, PFKP, PTPN4, PURG, RBL2, RNPS1, SCAF4, SCFD1, SCYL3, SRPK2, TBC1D16, TCTN1, THRA, TLK2, UBE2O, UBP1, VEZF1
Column: 12711_2021_Article_656.nxml--Candidate_gene
Caption: the FOXD3 gene was found to be significantly associated with breast muscle weight (Table **4**)  Candidate genes for breast muscle weight and IMF contentsPABPC1− 2.70E−02 (2.70E−02)SCAF4AMY1A2.93E−02 (2.96E−02)ATG9ASERPINB6L7.09E−06 (1.75E−02)RNPS1EDC3NSD1EEF2TBC1D16GOLM1PTPN4FGFR1FBP2CETN1SCYL3TLK2CMPK1EIF4EBP1PFKPPA2G4MECP2EP300LOC107052698TCTN1FOXD3− 3.86E−01 (6.73E−03) (p = 1.90E−08)SRPK2HNRNPA1AP3B2GTF2IRD1AKAP5PURGC5H15orf57BDH2CEBPGHELZUBE2OCOQ7MSANTD3VEZF1UBP1MZT1RBL2THRA− 2.77E−01 (5.30E−02) (p = 2.89E−07)COMMD4HIST1H110PEA15L1SCFD1

Paper: PMC8369645
